Source: Rummagene, which extracts columns of genes from supplementary tables. Genes are given as human symbols even where the study used another organism, and not in the table's order.

Genes (14): F8 GPR17 F12 F7 ATP5PF CD1A F9 F3 F10 F5 CD1D CD1C F11 F2
Column: idr-12-3507.nxml--Primers
Caption: with primers F4 and R4. The primers used in this study are listed in **Table 1**  PCR Primers Used For Construction In This StudyF1R1F2R2F3R3F4R4F5R5F6R6F7R7F8R8F9R9F10R10F11R11F12R12F13R13

Paper: PMC6858805
